Paper: PMC7576230
Gene lists read by software from the paper's tables and supplementary files (Rummagene). Names were converted to human gene symbols, whatever the organism studied; row order is not kept.

Column: JCMM-24-11607-s004.xlsx-Table_S3-Unnamed_0; JCMM-24-11607-s004.xlsx-Table_S3-Unnamed_1
Caption: Table S2  Click here for additional data file
Genes (10): AGTRAP GNG5 HLA-E ITGB4 MSN MYL12A PDPN PLSCR1 S100A4 VAMP5
